Paper: PMC12586258
Gene lists read by software from the paper's tables and supplementary files (Rummagene). Names were converted to human gene symbols, whatever the organism studied; row order is not kept.

Column: 12672_2025_3864_MOESM3_ESM.xlsx-Table_S1-Table_S1_Pyroptosis-Related_Genes
Genes (33): AIM2, CASP1, CASP3, CASP4, CASP5, CASP6, CASP8, CASP9, ELANE, GPX4, GSDMA, GSDMB, GSDMC, GSDMD, GSDME, IL18, IL1B, IL6, NLRC4, NLRP1, NLRP2, NLRP3, NLRP6, NLRP7, NOD1, NOD2, PJVK, PLCG1, PRKACA, PYCARD, SCAF11, TIRAP, TNF

Column: 12672_2025_3864_MOESM3_ESM.xlsx-Table_S2-Table_S2_Overlapping_Pyroptosis-Related_and_pQTL-Regulated_Genes
Genes (11): CASP3, CASP8, ELANE, IL18, IL1B, IL6, NLRP1, PLCG1, PRKACA, TIRAP, TNF
